Paper: PMC7617991
Source: Rummagene, which extracts columns of genes from supplementary tables. Genes are given as human symbols even where the study used another organism, and not in the table's order.

Column: EMS207309-supplement-Supplementary_Material.pdf-6-Unnamed_0
Genes (5): MLH1, MSH2, MSH6, PMS2, PTEN
